Paper: PMC3505728
Gene lists read by software from the paper's tables and supplementary files (Rummagene). Names were converted to human gene symbols, whatever the organism studied; row order is not kept.

Column: 1471-2164-13-561-S1.docx-0-Target
Caption: The miR-**1**  Additional file 1Supplementary Tables. Contains supplementary tables S1–S10. This includes sequence information for all oligonucleotides used in this study, along with enriched KEGG pathways, p-values, and contributing genes for experimental conditions in each cell type  Click here for file
Genes (10): NR6A1 MMP14 CHRNA2 KCNMB2 GPR78 DISC1 MTMR1 BIK FGA SLC22A7

Column: 1471-2164-13-561.nxml--Gene
Caption: both increased and decreased miRNA expression in multiple cell lines were scanned for potential miR-**1**  miR-181b luciferase assay MRE validationBIKCHRNA2DISC1ENKUR_1ENKUR_2FGA_1FGA_2GPR78KCNMB2MTMR1MMP14NR6A1_1NR6A1_2SLC22A7
Genes (8): MMP14 BIK DISC1 CHRNA2 GPR78 SLC22A7 MTMR1 KCNMB2
